Paper: PMC9791140 (part 2 of 3)
Source: Rummagene, which extracts columns of genes from supplementary tables. Genes are given as human symbols even where the study used another organism, and not in the table's order.

Column: mmc1.xlsx-Table_S4-Supplementary_Table_4_Diffenentialy_expressed_genes_between_epithelial_cell_type_of_Epi-SL_and_normal_coloncytes_adjusted_P_0_05_log2FC_0_25
Caption: 1, A. The clinical characteristics and endoscopic imaging of these patients are shown in **Supplementary Table 1**  Supplementary Tables 1-8
Genes (1686): CST7, TGOLN2, LGALS9C, PRAP1, CNOT1, FNBP4, AXIN2, CALM2, TTF2, SMIM14, SLC25A10, GNE, SLC25A36, ISG15, RAB15, SLC29A2, TFF3, EPPK1, LGALS3BP, UCKL1, DDX27, PPP1CB, DDX18, ANKRD26, CD52, OAZ1, SLC28A2, DUOX2, KRAS, TAF1C, MLST8, ARF5, NR1I2, SERBP1, CC2D1A, MROH1, BRD9, AASDH, KRT10, SAT1, RBM25, GTF2A1, H2AC16, HNRNPH1, GTF2F1, PCSK5, CLUH, IL13RA1, ATP1B3, POLD4, BPTF, EHMT1, UQCC2, CLEC2B, HOOK2, CDC42EP1, CES2, TACC3, SLC2A10, RBFA, CORO1B, CDC37, HDGF, SNORC, EXOSC10, CENPW, DPP4, RTKN, CEP295, PCYT2, RANBP1, LGMN, PILRB, H4C2, MYO1E, CCND1, RABL6, LRFN4, TAF1D, COTL1, ARHGAP26, ABCC3, WDR70, NARS1, NDUFAF8, LARP4, EVPL, CAPZB, NONO, NHERF4, PITX2, TCF12, ECT2, FDPS, KIF12, DHFR, KLK11, MYSM1, IFITM2, OLFM4, HNRNPD, CYSTM1, MT1H, EPHB2, ELOVL1, VIPR1, UBE2B, PPIC, PNISR, LCOR, MYO7B, CXCL1, PLAAT4, ZNF331, VARS1, SEC61B, CAPN1, LY6E, MICALL2, SRSF11, COPE, MCUB, SULT1C2, SLC16A3, ANKS3, ARHGEF10L, GNAI2, KCNN4, PRKAB1, PTMS, TNK2, GPR183, DDX21, ECE1, MSN, ATP8A1, MRPS6, KRT20, GLYCTK, TBC1D22A, FAM234A, NRARP, TFDP2, SLC25A1, FASTKD1, NPEPPS, HEXIM1, CCL20, IDS, CTNNA1, FCGBP, CANX, ITLN1, LITAF, HMGN1, TCTA, ASCC3, NCOR1, TNRC6A, MT2A, CDKN1C, ARPC3, INO80, NKTR, MESP1, ANKLE2, DNM1L, MRPS25, ID3, DGLUCY, EIF3B, TLE2, HRCT1, EPHB3, PIK3R3, HSP90B1, DIP2A, CCDC6, SLC12A9, RNF145, SDCBP, DUT, CLDN3, AIP, MUC4, HCLS1, MED29, ARHGAP27, TPI1, SMARCC1, CD177, ITGA1, ARAP1, ANO7, ZNF638, BOP1, NOC2L, SET, GLB1L2, ARHGAP21, MUC3A, DDAH1, BACE2, RASD1, IL2RG, AKR1C3, DAB2, IVD, POLR2L, PFDN5, CARS2, ZFTRAF1, BCL11A, ATOH1, RALBP1, MYC, GON4L, MUC12, LRPPRC, NCAPD2, QPRT, BAZ1B, CDCA7, OSTC, CAPG, IQGAP1, GAS6, RALGAPA2, LMNB1, SGK1, NASP, PNKP, KAT2A, SRRT, CHD3, CEP83, ENC1, LXN, CSTB, UPF2, SMIM5, GZMM, SMG1, MYRF, KDELR2, LRG1, ANPEP, INTS11, COMMD6, HLA-E, NEDD9, NR2C1, ETFB, TPX2, FOS, SLC4A7, UGDH, VPS36, STARD5, AGR2, P4HB, PDZK1IP1, RHOBTB3, LARP1, PHACTR2, PIGR, PARG, APEX1, DNAJA3, SIRAL2, PTPRF, XBP1, NUFIP2, GALNT1, ITGB1, KTN1, H2AC20, NEU4, KRTCAP2, ALDH1A1, CD69, ITGA3, ST3GAL4, APP, SESN1, PUM3, PSMB8, PTK2, MAFB, ATF7IP2, ELAPOR1, SERPINH1, MAOA, MET, CCL4, PSMB9, WDR90, SCAMP4, PPP6R2, CSRNP1, NDUFS8, KCNQ1, DGKH, METRNL, CLDND1, PRXL2B, FUOM, OST4, AJM1, CHMP2A, NME1, SOCS1, GIGYF2, TRMT1, HPS4, AP2A2, HSPA1B, TMEM59, CCDC124, TRAP1, CD3D, TOP2A, EIF3A, ANKRD11, RTF1, LCP1, RPN1, COQ4, LMNB2, LRBA, FARSB, MLXIP, CASK, FSAF1, HSD17B4, RGCC, GZMA, SCNN1A, PLXDC2, KRTCAP3, ARID5B, AREG, SURF6, PYGB, DNMT1, ADAP1, MICOS13, KHDRBS1, GOLGA4, KLF5, PLCG2, SELENOM, PID1, CBX3, AMD1, CALCOCO2, DPEP1, TRIM73, ASXL1, SLPI, MZT2A, SERF2, UBB, SLC39A11, CENPE, HSD17B12, H2BC9, HLA-B, ZBTB38, MYO9A, GTF3C5, VAMP2, ID2, NDUFS7, TMEM61, IRF2BP2, NCAPD3, SLC40A1, LEFTY1, ETV4, ANXA3, PIP4K2A, JUNB, AZGP1, DALRD3, YBX1, SUGP2, PTPRK, SYNCRIP, HCST, JUND, ADIRF, TPR, MLEC, ITGB4, CTBP1, PUM1, TIMM10, SREBF1, SPATA33, KANSL1L, MYO6, TNFRSF14, GALNT6, PAK1, REL, ACADVL, GCNT3, SLC39A5, GIGYF1, GOLGA8B, SKAP1, REP15, ALOX5AP, NCLN, KLF2, PAWR, TTC3, STAG1, TUBA1B, PTGER4, C1orf56, ARSL, MUC17, TIMM8B, YAP1, SELENOO, ASH1L, TPM3, FGD4, PHAX, EXT1, MTHFD1, SLC5A1, CLU, IPO7, ARID1B, SH3GLB2, PGAP1, TVP23C, AIFM3, TFRC, DDX56, SAMD9, TUBA1A, HNRNPA3, NOLC1, RNF7, PIK3CB, MTUS1, ECPAS, PDIA4, BAG1, TELO2, RGS1, CLCN3, MYH14, STK17B, PNN, CLINT1, TMEM139, C8orf33, UBC, SRRM2, SPTAN1, NDUFA7, HIGD1A, CDC42, PPIP5K2, LAD1, ALDH7A1, VCL, PEAK1, ARL6IP1, NFKBIZ, NMT1, GPSM2, LRP1, SHROOM1, ACTG1, HSPG2, NAPRT, KDM1A, SMC1A, ITGA6, EPAS1, CTSE, ANP32B, MST1R, NSMCE3, PTTG1, SH3BGRL3, ZFP36, IFI27, HDAC6, SLC2A3, ANXA1, MRPL12, CPSF1, ANO9, CCNJL, TSTD1, CENPM, MGAT4B, KCNMA1, JCHAIN, DLG1, NEURL1, RORA, PELP1, IGFBP2, CD24, ARHGEF38, SLC26A2, RBBP7, SORBS2, PATJ, LYPD8, KPNA2, MBTPS1, PCM1, MAT2A, LIG1, CD53, BRD7, WDR73, SOX9, PNRC1, NOTCH1, INF2, TOMM40, ME1, CAPN8, VSIG2, FARP1, NDE1, BRI3BP, B4GALNT2, H4C16, CARHSP1, ABCF1, PLEKHA5, NBEAL1, MAP4, EPS8L3, DHCR24, MYH9, ARHGEF5, IL32, IL18, TRPM4, ITPR3, DAD1, ADGRG6, PCK1, ICAM3, CLEC2D, WDR27, SCAPER, ILF3, CSPP1, VEGFA, LTB, TAF10, USH1C, FCHO2, GADD45GIP1, UBAP2, SSRP1, SQSTM1, POLD2, JTB, PPARGC1B, CDKN2B, CHMP5, MT1M, S100A6, DDX1, LMO4, TIMM44, TXNDC17, CD37, ELF1, VDR, CEBPZ, GGA1, NQO1, EEA1, CD48, ARL4C, CDC20, NDUFAF2, CRYBG1, LTBR, CACNB3, EPB41L5, H1-5, LAMB2, POLR2A, IDH2, GYPC, PTPN12, SYNE1, SLC25A29, PABPC4, DHX16, SIN3B, B2M, KLRB1, ST13, HELLS, SLC67A1, CENPF, PIEZO1, AURKA, NMRK1, PDK4, PHIP, EHBP1L1, LSG1, FYN, SLC51B, WFDC2, PLCD3, PRKDC, ENTPD8, TNFRSF11A, INTS1, RABEP1, GK5, TENT5C, SERPINB6, SDCBP2, TMC5, ERBB3, FKBP1A, RND3, TIMM13, RAB26, LLGL2, PIGQ, U2SURP, ATP6V0D1, BIRC5, SERTAD1, CDKN3, DYRK4, TMA16, CERS6, C21orf58, TPM1, TCOF1, CYC1, MKI67, NFKBIA, FAM162A, GART, DYNC1H1, IARS1, ATN1, EID1, P2RX4, CAPN15, URAD, LARS1, RAC2, CAMK2N1, PRRC2A, SLC11A2, MBD3, SH3RF2, ARFGEF1, SSR2, YPEL3, PROM1, ATP6V0B, TPM4, PON2, ZC3H13, ZFHX3, PHF14, GOLM1, DGAT1, FSCN1, CYTIP, SNRPD1, CARD16, TAF15, ARL6IP5, GMFG, SCD, ID4, NSUN6, GADD45G, ATAD5, BAZ2B, ATP5IF1, FAN1, GJB1, VPS13A, MSLN, UBE2S, WDR59, KDM6B, CD7, SMC4, FAAH, LCK, NFIB, ANXA2, RBM17, HLA-C, HMGA1, SLC25A5, RBM5, SEMA4B, CD63, PTPN3, CCDC88B, CHCHD7, ROMO1, BDH1, H2AC11, NCOR2, PPP1R9A, MT1E, NOM1, SPON1, FNBP1, NICOL1, SDC1, BIN2, REPIN1, EML4, BLTP1, ATXN2, MYO15B, CALR, NR4A2, PDZD8, ABCA5, ATP5MC2, NDRG1, CORO1A, FERMT3, SCGB2A1, ERO1A, MT1X, EPB41L2, HOXB8, REG4, TECR, PHF3, IFT88, PLXNB2, SMDT1, PAICS, H3C10, NOP58, GPX2, RBM28, SRGN, CEBPB, TFF1, NUP62, MYL6, GPR160, ZWINT, GTF2I, MYO10, LAT, NOP16, ADH1C, ETS1, CAPRIN1, RAB27A, SNX5, ADD3, GPX4, AGRN, GPRC5A, CIAO3, RCAN1, ZNF644, ALDH3A2, HADH, CARMIL1, DAZAP1, CCT3, ZC3H18, CDC42EP3, MYBBP1A, EIF1B, NDUFV1, ABR, NECTIN3, HEPACAM2, S100A4, TRIM28, WIPI1, HID1, FAM3D, SELENOK, ITSN1, VDAC1, FASTKD4, HOXB6, MYB, USP34, MAN1A1, WLS, FASN, TNFAIP3, MACC1, LUC7L, TONSL, HSD17B2, COG4, PCCA, TEDC1, TMPRSS4, AGFG1, PCNT, GPSM3, EPB41L1, VIM, SIPA1L1, C1orf35, ATAD2, CLDN23, GPATCH2, SELENBP1, DYNC1I2, F12, GBP3, CEP170B, SMC2, GGH, ABHD11, SELENOP, SPICE1, RBM6, FOXA3, SLTM, PRPF8, H1-4, IRF3, EPHB4, PPP1R15A, CLDN15, ARGLU1, ATP6V1G1, DMKN, HERC2, ZKSCAN1, PLA2G10, JPT1, FER1L6, CKAP4, TPT1, DSG2, GABARAPL2, TERF2IP, LAPTM5, FDXR, AK2, ENTPD2, MPZL2, HMGB2, SUMO2, FTH1, ATP5ME, SERPINE2, CKAP5, DOCK1, FBL, NOL8, SPAG1, NHERF2, R3HDM2, DOCK7, ATP6V0E2, SRSF10, DHX30, KRT7, NOP14, MID1, MOGAT3, SON, PPP1R16A, PDXDC1, IFITM1, FNBP1L, NOB1, ACTN1, PTPN22, GIMAP4, CCDC34, NRDC, FAT1, H2AC12, ETS2, TGFBI, DOCK5, CATSPERG, YBX2, ARLN, DUSP2, BST2, CYP4F12, LPP, DPP7, MCM7, CA4, MARCKSL1, HAGHL, SOX4, WASHC1, ADAM15, SH2D4A, BRCA1, MDN1, BCAS2, SF3B3, CEP70, SLC35A3, CSKMT, NFE2L1, DEK, REXO4, ANO10, TLN2, ANG, EDN1, SYTL2, WDR43, ABRACL, TPSG1, IER5L, NSD2, RUVBL2, ODF2L, SLC39A10, DNAJC12, EIF5A, CFD, KIFC2, ALS2CL, GPR15LG, TUBB, SLX9, KIF20B, STK17A, NR5A2, WAPL, CTSH, TLE1, AQP3, CSNK1G2, FLNB, ATP13A2, LRRC26, PKIB, HYI, PRAC1, TCIM, MSH3, ENO1, NEDD4L, POLD3, LPGAT1, FBXO34, AGPAT2, SPECC1, HLA-DRA, RNF186, YBX3, CLCN7, KIF13A, DOCK8, CD3G, MT1F, COX17, FRZB, MUC2, ZFP36L2, CXCL2, CEACAM7, WDR45B, UBR5, HLA-A, CD96, HNRNPA2B1, MEPCE, PRUNE2, AKAP19, NBDY, AOPEP, H2BC15, PTPRC, SPTBN1, PHGR1, HNRNPA1, UXT, TRABD2A, SIGMAR1, EMP3, ARF4, FADS3, PUS7L, CYBA, TMEM176B, FKBP11, SFN, BIRC3, FAM107B, SLC37A4, DIAPH2, JAG1, PTPN6, HLA-DPB1, NUSAP1, AKAP1, FAM111A, NFIX, KRT19, FAM174B, PA2G4, EGLN3, TNFSF15, PKM, CDC42EP5, TP53I11, GLUL, FAHD1, BDP1, HES2, ZG16, PLCE1, MRPL52, CLCA1, ELOB, NR3C1, CLIC3, IL1R2, NAALADL2, LTBP4, SRSF1, SNRPN, PHLDA3, SLC25A37, KDELR1, STAMBPL1, FYB1, NIBAN2, EIF4G2, H2AC6, TCF7L2, SPEN, HMGB1, ABCB8, ADAT2, HNRNPAB, CEBPD, LBH, UQCRQ, FMOD, EPHX2, H4C5, TP53INP2, PLBD1, SPDEF, SERP1, TKT, INTS6, PPP1R12B, PRR14L, ANKRD36, ATP1B1, PCSK7, PLAUR, PEBP1, TNRC6B, ING1, MIDN, HSPD1, YWHAE, ACTB, OSTF1, AKT1S1, KLF6, TNFAIP8, GUCA2A, RUNX3, GPS1, NUCKS1, DYNLL1, TGFB1, ARHGEF11, ABCA2, ATP6V0E1, WIPF1, TBX10, TYMS, OPLAH, ITFG2, BCAS1, TUFM, DDX42, ACBD6, GATD1, CA1, ARL16, COX7A2L, NAAA, SERPINA1, PNP, CCDC107, RAP1B, AP2B1, NSD1, ISCU, RSRP1, CDK12, SMG6, PRRC2B, NANS, CHD9, IL7R, PFN1, H4C3, SQLE, ATP10B, PAPSS2, PAXBP1, EPHX1, GLIPR1, ZFC3H1, CEACAM6, EZH2, CLCA4, QTRT1, SREK1, EMP1, TMEM45B, MB, TCERG1, TRIR, ACE, SOD2, REV1, COX6C, RNPC3, HOXB3, TARBP1, OTUD1, SYF2, AP1G2, ITM2A, SVIL, PFDN6, CHD7, LONP1, HOXB7, RARRES2, INTS10, CEACAM5, LIMK2, COMMD7, ARHGDIB, TBX3, H1-3, CPT1A, LUC7L3, RRM2, ZDHHC5, PARP4, SETD2, CD247, DNMBP, CREM, PDCD11, RERE, GGT6, TMEM63A, SMAP2, TMSB4X, HES4, ACAP1, ENGASE, TULP4, ARHGAP18, CTSB, SPATS2L, EWSR1, GATAD2A, HES6, NDRG2, RAB2A, NFIA, MPZL1, DDX11, MRPS5, MGST1, H3C1, CMTM6, NOP56, DUSP6, FGFR4, LIMA1, CXCR4, ERN1, NADSYN1, UBE2G2, SCIN, SERINC5, SEMA3B, EIF4A1, ASL, KMT2A, FBXO32, RNASE1, MIS18BP1, UBE3C, PHACTR4, GPI, PTCD3, SELENOT, ASPM, NUDCD3, SUPT16H, UQCRH, PRKCSH, HERPUD1, PRR3, BOLA3, CHMP3, METTL17, CCL5, PPA1, TM4SF4, KLF4, EIF4G1, BEST2, NPIPB5, BICDL2, PKN2, TNNC2, KLK10, FBXL6, PHF19, TRMT11, ASCL2, TRIM2, EPS8, SARAF, HPCAL1, FUT2, MAVS, RHOH, KCNE3, LYZ, SLC4A2, EEF2, PLEKHH1, CYP3A5, CXCL3, HNF4A, HMGB3, CTTN, TRIP12, POF1B, CKS1B, GALNT8, ADRA2A, BMP4, MAML2, SEC61G, ARL14, HLA-DRB1, HSPE1, PPM1K, ESF1, MPRIP, RRP1, NHSL3, SENP6, EIF3K, CD83, CHDH, PRDM1, ICE2, MCF2L, CMBL, MLX, UBE2D3, CDK10, GSN, ERI3, B3GNT5, HOXB9, PDCD5, NOXO1, C6orf141, CCNL2, TRIB1, NAA38, MZF1, FOSB, COXFA4, PKP2, PAFAH1B3, BRWD1, ZNHIT6, AHCY, ELMO3, CNOT6L, PSMD1, YPEL5, JAK1, SERPINB1, LDLRAD4, DVL1, RNPEPL1, HMMR, ERBB2, ZNF703, CKLF, HMGN2, RBBP4, KNOP1, HMGXB3, SARS2, LPCAT4, TSC22D3, RBM38, CD82, AHI1, TSPAN13, H2BC18, TM4SF1, NKG7, EVL, LAMB1, NUDT1, CCDC57, SPG7, TSC2, PITX1, FAU, SLFN5, PTGES2, CCAR1, SCCPDH, ITM2C, PLAC8, SLIRP, ATRX, RAB8B, C12orf75, LRATD1, SNRPD2, HSD11B2, TRIM44, GPR65, PCLO, PKP3, TASOR2, CIB1, MYL12A, LGALS2, STMN1, DYNC2I1, KHSRP, GOT2, CD2, DYNLT1, RANGAP1, EIF3J, H4C15, SPINK4, TXN2, MS4A12, PKDCC, COL17A1, IDH1, SAMSN1, GABARAPL1, MDM2, MIF, ATP5F1D, CAPN9, NHP2, CFTR, PRSS22, LMF2, ST6GALNAC1, TRIP6, CD46, NET1, ATF3, POU3F1, RHOG, RBMX, SBDS, CEBPA, SPINK1, SUB1, ITM2B, LEPROTL1, STK39, C12orf57, SUMO1, KLK1, RETNLB, TAGAP, GNL3, EFNB1, LSP1, TPD52L1, SLC26A3, C6orf132, PERP, ERICH1, GALNT12, TRAK1, PLEKHA1, TNFRSF12A, NUCLEOLIN, ATP2C2, AP2A1, PLAAT3, DDX46, UGP2, ENOSF1, PRPF19, ARL5B, DUSP1, PLEC, EHBP1, GSTP1, VAMP8, FERMT1, DYNC2I2, FTL, PSAP, TMSB10, HSPB1, PLCB3, RABAC1, ELF3, PFKL, SKIC3, FXYD3, CTBP2, VIL1, RGS10, MYO5B, SEC11A, FABP5, DICER1, SULF2, EIF4G3, ANAPC5, NOPCHAP1, GCNT1, FOXQ1, CDK5RAP3, MYOF, TMEM50A, MINK1, LGR4, KITLG, CD320, LBR, PIBF1, GIMAP7, FAM135A, NOXA1, ANKRD17, KHDC4, SLC60A1, HES1, ANAPC16, GCHFR, SS18L2, RSL1D1, PLCB4, GUCA2B, FRMD1, TIMP1, JUP, IMPDH2, SIAE, DUOXA2, BTF3, THUMPD2, IFITM3, RUNX1, B3GNT6, ZRANB2, S100P, PCLAF, CELF2, CBLC, SRI, RRAS, PRRC2C, IGFBP4, LGALS4, LAMA1, TM7SF2, PRRG2, CRIP1, SUMF2, MYADM, SRPK1, H3C8, TSPAN8, APBB1IP, GJB3, PPP1R10, SH3D19, SH3BGRL, CDC42BPB, H4C8, ENTPD6, SEC61A1, DENND2B, NOX1, DNAJA1, ISG20, AHNAK, NBEAL2, CDKN2AIP, FSIP2, APOL1, LRRC45, CD99, HLA-DPA1, CCNB1, TTC39C, HIGD2A, FABP2, MT1G, SLC6A20, SLC25A24, BIRC6, MAP3K11, TOMM7, HSPBP1, HUWE1, MIEN1, MAFA, CISD3, NUPR1, KANK1, ANXA13, CTDSPL, SAMD5, ABHD2, DDX10, UAP1, ATP5MG, EXOC1, PPP1R1B, BAIAP2L1, DLL1, ITPRID2, S100A11, BRD8, CCT5, LIMD2, ANGPTL4, METTL26, MCM4, ARHGEF40, SEMA3C, STAT6, CMTR2, EIF5B, CD55, TK1, GOLIM4, C6orf120, ATP8B1, ACIN1, H3-3B, BTG1, CEMIP2, SOD3, LCN2, CRACR2A, NQO2, APEH, TRAF3IP3, PLK2, NFATC2IP, CBFA2T3, MLPH, ARHGAP11A, C19orf33, SSR4, CPAP, ZNF518A, PDAP1, GSTK1, ZBTB7A, METAP2, SNRNP70, KIAA0232, CD3E, RAP1GAP, METRN, CDC42SE1, SLC50A1, HOPX, DNPH1, FFAR4, HP1BP3, NPDC1, NGEF, ZDHHC21, PLXNB1, STK11, SAMD1, RAP1A, CREB3L1, ARPC2, LGALS1, TXN, SERPINB5, ZNF692, VAMP5, DUS1L, TNRC18, TRABD, HNRNPU, XPO1, TINAGL1, ACSL3, BLTP2, SMARCA4, CDH17, EIF1, MYO19, UQCRC1, DNAJC11, TBC1D10C, RARS1, BCS1L, GPR153, PLPP2, ITGA2, HLA-F, SHPRH, PARM1, DSP, RNF43, ADAM9, HOXB5, FAR1, PRP4K, CORO2A, STK4, TMPO, EIF3F, AKR1B10, GPR35, MAPKAP1, RAB3IP, MECOM, HECTD1, PGP, CKB, LRIG3, SYNE2, NHSL1, IFI16, ANKRD18A, RCC2, FAM177B, PPM1G, CYP2S1, MYCL, GTF2B
